Paper: PMC8514428
Source: Rummagene, which extracts columns of genes from supplementary tables. Genes are given as human symbols even where the study used another organism, and not in the table's order.

Column: 41467_2021_Article_26213.nxml--Gene
Caption: calculated population-level mutation proportions for genes in the COSMIC Cancer Gene Census list (Tier **1**)  Overall mutation rates for consensus cancer genesTP53PIK3CALRP1BKRASAPCFAT4KMT2DKMT2CBRAFARID1AFAT1PTENATMZFHX3CREBBPGRIN2ANF1TRRAPPDE4DIPPTPRTRNF213PREX2SPENKMT2AERBB4
Genes (25): APC ARID1A ATM BRAF CREBBP ERBB4 FAT1 FAT4 GRIN2A KMT2A KMT2C KMT2D KRAS LRP1B NF1 PDE4DIP PIK3CA PREX2 PTEN PTPRT RNF213 SPEN TP53 TRRAP ZFHX3

Column: 41467_2021_26213_MOESM6_ESM.xlsx-Cancer_Gene_Census_Tier_1_genes-Unnamed_0
Caption: mutation proportions for genes in the COSMIC Cancer Gene Census list (Tier 1) (Fig. **3**)  Supplementary Data 3
Genes (568): ABI1 ABL1 ABL2 ACKR3 ACSL3 ACVR1 ACVR2A AFDN AFF1 AFF3 AFF4 AKT1 AKT2 ALK AMER1 APC APOBEC3B AR ARHGAP26 ARHGEF12 ARID1A ARID1B ARID2 ARNT ASPSCR1 ASXL1 ATF1 ATIC ATM ATP1A1 ATP2B3 ATR ATRX AXIN1 AXIN2 B2M BAP1 BARD1 BAX BCL10 BCL11A BCL11B BCL2 BCL3 BCL6 BCL7A BCL9 BCL9L BCOR BCORL1 BCR BIRC3 BLM BMPR1A BRAF BRCA1 BRCA2 BRD3 BRD4 BRIP1 BTG1 BTK BUB1B CACNA1D CALR CAMTA1 CANT1 CARD11 CARS1 CASP8 CBFA2T3 CBFB CBL CBLB CBLC CCDC6 CCNB1IP1 CCND1 CCND2 CCND3 CCNE1 CD274 CD74 CD79A CD79B CDC73 CDH1 CDH11 CDK12 CDK4 CDK6 CDKN1B CDKN2A CDKN2C CDX2 CEBPA CEP43 CHCHD7 CHD4 CHEK2 CIC CIITA CLIP1 CLTC CLTCL1 CNBP CNOT3 CNTRL COL1A1 COL2A1 CREB1 CREB3L1 CREB3L2 CREBBP CRLF2 CRTC1 CRTC3 CSF3R CTCF CTNNB1 CUX1 CXCR4 CYLD DAXX DCTN1 DDB2 DDIT3 DDR2 DDX10 DDX3X DDX5 DDX6 DEK DICER1 DNAJB1 DNM2 DNMT3A DROSHA EBF1 EGFR EIF3E EIF4A2 ELF4 ELK4 ELL EML4 EP300 EPAS1 EPS15 ERBB2 ERBB3 ERBB4 ERC1 ERCC2 ERCC3 ERCC4 ERCC5 ERG ESR1 ETNK1 ETV1 ETV4 ETV5 ETV6 EWSR1 EXT1 EXT2 EZH2 EZR FANCA FANCC FANCD2 FANCE FANCF FANCG FAS FAT1 FAT4 FBXO11 FBXW7 FCGR2B FCRL4 FES FEV FGFR1 FGFR2 FGFR3 FGFR4 FH FHIT FIP1L1 FLCN FLI1 FLT3 FLT4 FOXA1 FOXL2 FOXO1 FOXO3 FOXO4 FOXP1 FSTL3 FUBP1 FUS GAS7 GATA1 GATA2 GATA3 GNA11 GNAQ GNAS GOLGA5 GOPC GPC3 GPHN GRIN2A H3-3A H3-3B H3C2 H4C9 HERPUD1 HEY1 HIF1A HIP1 HLA-A HLF HMGA1 HMGA2 HNF1A HNRNPA2B1 HOOK3 HOXA11 HOXA13 HOXA9 HOXC11 HOXC13 HOXD11 HOXD13 HRAS HSP90AA1 HSP90AB1 IDH1 IDH2 IKBKB IKZF1 IL2 IL21R IL6ST IL7R IRF4 IRS4 ITK JAK1 JAK2 JAK3 JUN KAT6A KAT6B KCNJ5 KDM5A KDM5C KDM6A KDR KDSR KEAP1 KIF5B KIT KLF4 KLF6 KLK2 KMT2A KMT2C KMT2D KNL1 KRAS KTN1 LASP1 LATS1 LATS2 LCK LEF1 LIFR LMNA LMO1 LMO2 LPP LRIG3 LRP1B LYL1 LZTR1 MAF MAFB MALT1 MAML2 MAP2K1 MAP2K2 MAP2K4 MAP3K1 MAP3K13 MAPK1 MAX MDM2 MDM4 MECOM MED12 MEN1 MET MITF MLF1 MLH1 MLLT1 MLLT10 MLLT11 MLLT3 MLLT6 MN1 MPL MRTFA MSH2 MSH6 MSI2 MSN MTCP1 MTOR MUC1 MUTYH MYB MYC MYCL MYCN MYD88 MYH11 MYH9 MYO5A MYOD1 NAB2 NBN NCOA1 NCOA2 NCOA4 NCOR1 NCOR2 NDRG1 NF1 NF2 NFATC2 NFE2L2 NFIB NFKB2 NFKBIE NIN NKX2-1 NONO NOTCH1 NOTCH2 NPM1 NR4A3 NRAS NRG1 NSD1 NSD2 NSD3 NT5C2 NTRK1 NTRK3 NUMA1 NUP214 NUP98 NUTM1 NUTM2B NUTM2D OLIG2 P2RY8 PAFAH1B2 PALB2 PATZ1 PAX3 PAX5 PAX7 PAX8 PBRM1 PBX1 PCM1 PDCD1LG2 PDE4DIP PDGFB PDGFRA PDGFRB PER1 PHF6 PHOX2B PICALM PIK3CA PIK3CB PIK3R1 PIM1 PLAG1 PLCG1 PML PMS2 POLD1 POLE POLQ POT1 POU2AF1 POU5F1 PPARG PPFIBP1 PPM1D PPP2R1A PPP6C PRCC PRDM1 PRDM16 PREX2 PRF1 PRKACA PRKAR1A PRRX1 PSIP1 PTCH1 PTEN PTK6 PTPN11 PTPN13 PTPRB PTPRC PTPRK PTPRT QKI RABEP1 RAC1 RAD21 RAD51B RAF1 RANBP2 RAP1GDS1 RARA RB1 RBM10 RBM15 RECQL4 REL RET RHOA RHOH RMI2 RNF213 RNF43 ROS1 RPL10 RPL22 RPL5 RPN1 RSPO2 RSPO3 RUNX1 RUNX1T1 SALL4 SBDS SDC4 SDHA SDHAF2 SDHB SDHC SDHD SET SETBP1 SETD2 SF3B1 SFPQ SFRP4 SH2B3 SH3GL1 SIX1 SLC34A2 SLC45A3 SMAD2 SMAD3 SMAD4 SMARCA4 SMARCB1 SMARCD1 SMARCE1 SMO SND1 SOCS1 SOX2 SPEN SPOP SRC SRSF2 SRSF3 SS18 SS18L1 SSX1 SSX4 STAG2 STAT3 STAT5B STAT6 STIL STK11 STRN SUFU SUZ12 SYK TAF15 TAL1 TAL2 TBL1XR1 TBX3 TCEA1 TCF12 TCF3 TCF7L2 TCL1A TENT5C TERT TET1 TET2 TFE3 TFEB TFG TGFBR2 TLX1 TLX3 TMEM127 TMPRSS2 TNFAIP3 TNFRSF14 TNFRSF17 TOP1 TP53 TP63 TPM3 TPM4 TPR TRAF7 TRIM24 TRIM27 TRIM33 TRIP11 TRRAP TSC1 TSC2 TSHR U2AF1 UBR5 USP6 USP8 VHL WAS WIF1 WRN WT1 WWTR1 XPA XPC XPO1 YWHAE ZBTB16 ZFHX3 ZMYM2 ZNF331 ZNF384 ZNF521 ZRSR2

Column: 41467_2021_26213_MOESM6_ESM.xlsx-Cancer_Gene_Census_Tier_2_genes-Unnamed_0
Caption: mutation proportions for genes in the COSMIC Cancer Gene Census list (Tier 1) (Fig. **3**)  Supplementary Data 3
Genes (142): A1CF ACSL6 AKAP9 AKT3 ALDH2 ANK1 ARAF ARHGAP5 ARHGEF10 ARHGEF10L ASXL2 BAZ1A BCL2L12 BCLAF1 BIRC6 BMP5 CASP3 CASP9 CCNC CCR4 CCR7 CD209 CD28 CDH10 CDH17 CDKN1A CEP89 CHD2 CHIC2 CHST11 CLP1 CNBD1 CNTNAP2 COL3A1 COX6C CPEB3 CRNKL1 CSF1R CSMD3 CTNNA2 CTNND1 CTNND2 CUL3 CYP2C8 CYSLTR2 DCAF12L2 DCC DGCR8 ECT2L EED EIF1AX ELF3 ELN EPHA3 EPHA7 FAM131B FAM135B FAM47C FAT3 FBLN2 FEN1 FKBP9 FLNA FNBP1 FOXR1 GLI1 GMPS GPC5 GRM3 ID3 IGF2BP2 ISX ITGAV JAZF1 KAT7 KIAA1549 KNSTRN LARP4B LCP1 LEPROTL1 LHFPL6 LSM14A MACC1 MB21D2 MGMT MNX1 MUC16 MUC4 N4BP2 NACA NBEA NCKIPSD NTHL1 OMD PABPC1 PCBP1 PMS1 POLG PRDM2 PRKCB PRPF40B PTPN6 PTPRD PWWP2A RAD17 RALGDS RFWD3 RGPD3 RGS7 ROBO2 S100A7 SEPTIN5 SEPTIN6 SEPTIN9 SETD1B SETDB1 SGK1 SHTN1 SIRPA SIX2 SKI SMC1A SNX29 SOX21 SPECC1 SRGAP3 STAG1 TEC TFPT TFRC THRAP3 TNC USP44 VAV1 VTI1A WNK2 ZCCHC8 ZEB1 ZMYM3 ZNF429 ZNF479 ZNRF3

Column: 41467_2021_26213_MOESM6_ESM.xlsx-Kinome_genes-Unnamed_0
Caption: mutation proportions for genes in the COSMIC Cancer Gene Census list (Tier 1) (Fig. **3**)  Supplementary Data 3
Genes (502): AAK1 ABL1 ABL2 ACTR2 ACVR1 ACVR1B ACVR1C ACVR2A ACVR2B ACVRL1 ADCK1 ADCK2 ADCK5 AKT1 AKT2 AKT3 ALK ALPK1 ALPK2 ALPK3 AMHR2 ANKK1 ARAF ATM ATR AURKA AURKB AURKC AXL BCKDK BCR BLK BMP2K BMPR1A BMPR1B BMPR2 BMX BRAF BRD2 BRD3 BRD4 BRDT BRSK1 BRSK2 BTK BUB1 BUB1B CAMK1 CAMK1D CAMK1G CAMK2A CAMK2B CAMK2D CAMK2G CAMK4 CAMKK1 CAMKK2 CAMKV CASK CDC42BPA CDC42BPB CDC42BPG CDC7 CDK1 CDK10 CDK13 CDK16 CDK18 CDK19 CDK2 CDK3 CDK4 CDK5 CDK6 CDK7 CDK8 CDK9 CDKL1 CDKL2 CDKL3 CDKL4 CDKL5 CHEK1 CHEK2 CHUK CILK1 CIT CLK1 CLK2 CLK3 CLK4 COQ8A COQ8B CSF1R CSK CSNK1A1 CSNK1A1L CSNK1D CSNK1E CSNK1G1 CSNK1G2 CSNK1G3 CSNK2A1 CSNK2A2 DAPK1 DAPK2 DAPK3 DCLK1 DCLK2 DCLK3 DDR1 DDR2 DMPK DYRK1A DYRK1B DYRK2 DYRK3 DYRK4 EEF2K EGFR EIF2AK1 EIF2AK2 EIF2AK3 EIF2AK4 EPHA1 EPHA10 EPHA2 EPHA3 EPHA4 EPHA5 EPHA6 EPHA7 EPHA8 EPHB1 EPHB2 EPHB3 EPHB4 EPHB6 ERBB2 ERBB3 ERBB4 ERN1 ERN2 FASTK FER FES FGFR1 FGFR2 FGFR3 FGFR4 FGR FLT1 FLT3 FLT4 FRK FYN GAK GCK GRK1 GRK2 GRK3 GRK4 GRK5 GRK6 GRK7 GSK3A GSK3B GUCY2C GUCY2D GUCY2F HASPIN HCK HIPK1 HIPK2 HIPK3 HIPK4 HSPB8 HUNK IGF1R IKBKB IKBKE ILK INSR INSRR IRAK1 IRAK2 IRAK3 IRAK4 ITK JAK1 JAK2 JAK3 KALRN KDR KIT KSR1 KSR2 LATS1 LATS2 LCK LIMK1 LIMK2 LMTK1 LMTK2 LMTK3 LRRK1 LRRK2 LTK LYN MAK MAP2K1 MAP2K2 MAP2K3 MAP2K4 MAP2K5 MAP2K6 MAP2K7 MAP3K1 MAP3K10 MAP3K11 MAP3K12 MAP3K13 MAP3K15 MAP3K19 MAP3K2 MAP3K20 MAP3K21 MAP3K3 MAP3K4 MAP3K5 MAP3K6 MAP3K7 MAP3K8 MAP3K9 MAP4K1 MAP4K2 MAP4K3 MAP4K4 MAP4K5 MAPK1 MAPK10 MAPK11 MAPK12 MAPK13 MAPK14 MAPK15 MAPK3 MAPK4 MAPK6 MAPK7 MAPK8 MAPK9 MAPKAPK2 MAPKAPK3 MAPKAPK5 MARK1 MARK2 MARK3 MARK4 MAST1 MAST2 MAST3 MAST4 MASTL MATK MELK MERTK MET MINK1 MKNK1 MKNK2 MLKL MOK MOS MST1 MST1R MTOR MUSK MYLK MYLK2 MYO3A MYO3B MYT1 NEK1 NEK10 NEK11 NEK2 NEK3 NEK4 NEK5 NEK6 NEK7 NEK8 NEK9 NIM1K NLK NPR1 NPR2 NRBP1 NRBP2 NRK NTRK1 NTRK2 NTRK3 NUAK1 NUAK2 OBSCN OSR1 OXSR1 PAK1 PAK2 PAK3 PAK4 PAK5 PAK6 PASK PBK PDGFRA PDGFRB PDIK1L PDK1 PDK2 PDK3 PDK4 PDPK1 PHKG1 PHKG2 PIK3R4 PIM1 PIM2 PIM3 PINK1 PKD1 PKD2 PKDCC PKMYT1 PKN1 PKN2 PKN3 PLK1 PLK2 PLK3 PLK4 PNCK POMK PRAG1 PRKAA1 PRKAA2 PRKACA PRKACB PRKACG PRKCA PRKCD PRKCE PRKCG PRKCH PRKCI PRKCQ PRKCZ PRKD1 PRKD2 PRKD3 PRKDC PRKG1 PRKG2 PRKX PRP4K PSKH1 PSKH2 PTK2 PTK2B PTK6 PTK7 PXK RAF1 RET RIOK1 RIOK2 RIOK3 RIPK1 RIPK2 RIPK3 RIPK4 RNASEL ROCK1 ROCK2 ROR1 ROR2 ROS1 RPS6KA1 RPS6KA2 RPS6KA3 RPS6KA4 RPS6KA5 RPS6KA6 RPS6KB1 RPS6KB2 RPS6KC1 RPS6KL1 RSKR RYK SBK1 SBK3 SCYL1 SCYL2 SCYL3 SGK1 SGK2 SGK3 SLK SMG1 SNRK SPEG SRC SRM SRMS SRPK1 SRPK2 SRPK3 STK10 STK11 STK16 STK17A STK17B STK24 STK25 STK26 STK3 STK31 STK32A STK32B STK32C STK33 STK35 STK36 STK38 STK38L STK39 STK4 STK40 STYK1 SYK TAF1 TAF1L TAOK1 TAOK2 TAOK3 TBCK TBK1 TEC TEK TESK1 TESK2 TEX14 TGFBR1 TGFBR2 TIE1 TLK1 TLK2 TNIK TNK1 TNK2 TNNI3K TP53RK TRIB1 TRIB2 TRIB3 TRIM24 TRIM28 TRIM33 TRIO TRPM6 TRPM7 TRRAP TSSK1B TSSK2 TSSK3 TSSK4 TSSK6 TTBK1 TTBK2 TTK TTN TXK TYK2 TYRO3 UHMK1 ULK1 ULK2 ULK3 ULK4 VRK1 VRK2 VRK3 WEE1 WHR1 WNK1 WNK2 WNK3 WNK4 YES1 ZAP70

Column: 41467_2021_26213_MOESM6_ESM.xlsx-RAS_pathway_genes-Unnamed_0
Caption: mutation proportions for genes in the COSMIC Cancer Gene Census list (Tier 1) (Fig. **3**)  Supplementary Data 3
Genes (226): AKT1 AKT2 AKT3 ALK APAF1 ARAF ARHGAP35 ARHGEF2 BARD1 BRAF BRCA1 BRCA2 BRIP1 BUB1 CASP3 CASP7 CASP8 CBL CBLB CBLC CCNA1 CCNA2 CCND1 CCND2 CCND3 CDC25A CDC6 CDK2 CDK4 CDK6 CDKN1A CNKSR1 CNKSR2 CYTH2 DAB2IP DHFR DUSP1 DUSP2 DUSP3 DUSP4 DUSP5 DUSP6 E2F1 E2F2 E2F3 E2F7 ECT2 EGFR EIF4EBP1 EIF4EBP2 EIF4EBP3 ELK1 ERBB2 ERF ETS1 ETS2 EXOC1 EXOC2 EXOC3 EXOC4 EXOC5 EXOC6 EXOC7 EXOC8 FANCA FANCC FGFR1 FGFR2 FGFR3 FGFR4 FLT3 FNTA FNTB FOS FOSL1 GRB10 GRB2 HRAS ICMT INPP4B INSR INSRR IRS1 IRS2 JUN KRAS KSR1 KSR2 MAP2K1 MAP2K2 MAPK1 MAPK3 MCM3 MCM4 MCM5 MCM6 MCM7 MDM2 MET MLST8 MRAS MTOR MYB MYC NF1 NFE2L2 NFKB1 NOX1 NRAS PAK1 PAK2 PAK3 PAK4 PDGFRA PDGFRB PDPK1 PEA15 PEBP1 PIK3CA PIK3CD PIK3CG PIK3R1 PIK3R2 PIK3R3 PIK3R5 PIK3R6 PIN1 PLCE1 PLXNB1 PPP1CA PREX2 PRKAA1 PRKAA2 PRKAB1 PRKAB2 PRKAG1 PRKAG2 PRKAG3 PTEN PTPN11 RAC1 RAC2 RAC3 RAD52 RAF1 RALA RALB RALBP1 RALGAPA1 RALGAPA2 RALGDS RAPGEF1 RAPGEF2 RASA1 RASA2 RASA3 RASAL1 RASAL2 RASAL3 RASGRF1 RASGRF2 RASGRP1 RASGRP2 RASGRP3 RASGRP4 RASSF1 RASSF2 RASSF3 RASSF4 RASSF5 RASSF6 RASSF7 RASSF8 RASSF9 RB1 RCE1 RGL1 RGL2 RGL3 RHEB RHOA RHOB RHOC ROCK1 ROCK2 ROS1 RPS6KA1 RPS6KA2 RPS6KA3 RPS6KA6 RPS6KB1 RPS6KB2 RPTOR SAV1 SCRIB SHC1 SHC2 SHC3 SHC4 SHOC2 SOS1 SOS2 SPRED1 SPRED2 SPRED3 SPRY1 SPRY2 SPRY3 SPRY4 STK11 STK3 STK4 TBK1 TFDP1 TFDP2 TIAM1 TIAM2 TK1 TP53 TP73 TSC1 TSC2 TYMS UNG VAV1 YAP1

Column: 41467_2021_26213_MOESM7_ESM.xlsx-AC-Unnamed_0
Caption: most common higher-level classes of cancer are adenocarcinomas and squamous cell carcinomas (SCC) (Fig. **4**)  Supplementary Data 4
Genes (567): ABI1 ABL1 ABL2 ACKR3 ACSL3 ACVR1 ACVR2A AFDN AFF1 AFF3 AFF4 AKT1 AKT2 ALK AMER1 APC APOBEC3B AR ARHGAP26 ARHGEF12 ARID1A ARID1B ARID2 ARNT ASPSCR1 ASXL1 ATF1 ATIC ATM ATP1A1 ATP2B3 ATR ATRX AXIN1 AXIN2 B2M BAP1 BARD1 BAX BCL10 BCL11A BCL11B BCL2 BCL3 BCL6 BCL7A BCL9 BCL9L BCOR BCORL1 BCR BIRC3 BLM BMPR1A BRAF BRCA1 BRCA2 BRD3 BRD4 BRIP1 BTG1 BTK BUB1B CACNA1D CALR CAMTA1 CANT1 CARD11 CARS1 CASP8 CBFA2T3 CBFB CBL CBLB CBLC CCDC6 CCNB1IP1 CCND1 CCND2 CCND3 CCNE1 CD274 CD74 CD79A CD79B CDC73 CDH1 CDH11 CDK12 CDK4 CDK6 CDKN1B CDKN2A CDKN2C CDX2 CEBPA CEP43 CHCHD7 CHD4 CHEK2 CIC CIITA CLIP1 CLTC CLTCL1 CNBP CNOT3 CNTRL COL1A1 COL2A1 CREB1 CREB3L1 CREB3L2 CREBBP CRLF2 CRTC1 CRTC3 CSF3R CTCF CTNNB1 CUX1 CXCR4 CYLD DAXX DCTN1 DDB2 DDIT3 DDR2 DDX10 DDX3X DDX5 DDX6 DEK DICER1 DNAJB1 DNM2 DNMT3A DROSHA EBF1 EGFR EIF3E EIF4A2 ELF4 ELK4 ELL EML4 EP300 EPAS1 EPS15 ERBB2 ERBB3 ERBB4 ERC1 ERCC2 ERCC3 ERCC4 ERCC5 ERG ESR1 ETNK1 ETV1 ETV4 ETV5 ETV6 EWSR1 EXT1 EXT2 EZH2 EZR FANCA FANCC FANCD2 FANCE FANCF FANCG FAS FAT1 FAT4 FBXO11 FBXW7 FCGR2B FCRL4 FES FEV FGFR1 FGFR2 FGFR3 FGFR4 FH FHIT FIP1L1 FLCN FLI1 FLT3 FLT4 FOXA1 FOXL2 FOXO1 FOXO3 FOXO4 FOXP1 FSTL3 FUBP1 FUS GAS7 GATA1 GATA2 GATA3 GNA11 GNAQ GNAS GOLGA5 GOPC GPC3 GPHN GRIN2A H3-3A H3-3B H3C2 H4C9 HERPUD1 HEY1 HIF1A HIP1 HLA-A HLF HMGA1 HMGA2 HNF1A HNRNPA2B1 HOOK3 HOXA11 HOXA13 HOXA9 HOXC11 HOXC13 HOXD11 HOXD13 HRAS HSP90AA1 HSP90AB1 IDH1 IDH2 IKBKB IKZF1 IL2 IL21R IL6ST IL7R IRF4 IRS4 ITK JAK1 JAK2 JAK3 JUN KAT6A KAT6B KCNJ5 KDM5A KDM5C KDM6A KDR KDSR KEAP1 KIF5B KIT KLF4 KLF6 KLK2 KMT2A KMT2C KMT2D KNL1 KRAS KTN1 LASP1 LATS1 LATS2 LCK LEF1 LIFR LMNA LMO1 LMO2 LPP LRIG3 LRP1B LYL1 LZTR1 MAF MAFB MALT1 MAML2 MAP2K1 MAP2K2 MAP2K4 MAP3K1 MAP3K13 MAPK1 MAX MDM2 MDM4 MECOM MED12 MEN1 MET MITF MLF1 MLH1 MLLT1 MLLT10 MLLT11 MLLT3 MLLT6 MN1 MPL MRTFA MSH2 MSH6 MSI2 MSN MTCP1 MTOR MUC1 MUTYH MYB MYC MYCL MYCN MYD88 MYH11 MYH9 MYO5A MYOD1 NAB2 NBN NCOA1 NCOA2 NCOA4 NCOR1 NCOR2 NDRG1 NF1 NF2 NFATC2 NFE2L2 NFIB NFKB2 NFKBIE NIN NKX2-1 NONO NOTCH1 NOTCH2 NPM1 NR4A3 NRAS NRG1 NSD1 NSD2 NSD3 NT5C2 NTRK1 NTRK3 NUMA1 NUP214 NUP98 NUTM1 NUTM2D OLIG2 P2RY8 PAFAH1B2 PALB2 PATZ1 PAX3 PAX5 PAX7 PAX8 PBRM1 PBX1 PCM1 PDCD1LG2 PDE4DIP PDGFB PDGFRA PDGFRB PER1 PHF6 PHOX2B PICALM PIK3CA PIK3CB PIK3R1 PIM1 PLAG1 PLCG1 PML PMS2 POLD1 POLE POLQ POT1 POU2AF1 POU5F1 PPARG PPFIBP1 PPM1D PPP2R1A PPP6C PRCC PRDM1 PRDM16 PREX2 PRF1 PRKACA PRKAR1A PRRX1 PSIP1 PTCH1 PTEN PTK6 PTPN11 PTPN13 PTPRB PTPRC PTPRK PTPRT QKI RABEP1 RAC1 RAD21 RAD51B RAF1 RANBP2 RAP1GDS1 RARA RB1 RBM10 RBM15 RECQL4 REL RET RHOA RHOH RMI2 RNF213 RNF43 ROS1 RPL10 RPL22 RPL5 RPN1 RSPO2 RSPO3 RUNX1 RUNX1T1 SALL4 SBDS SDC4 SDHA SDHAF2 SDHB SDHC SDHD SET SETBP1 SETD2 SF3B1 SFPQ SFRP4 SH2B3 SH3GL1 SIX1 SLC34A2 SLC45A3 SMAD2 SMAD3 SMAD4 SMARCA4 SMARCB1 SMARCD1 SMARCE1 SMO SND1 SOCS1 SOX2 SPEN SPOP SRC SRSF2 SRSF3 SS18 SS18L1 SSX1 SSX4 STAG2 STAT3 STAT5B STAT6 STIL STK11 STRN SUFU SUZ12 SYK TAF15 TAL1 TAL2 TBL1XR1 TBX3 TCEA1 TCF12 TCF3 TCF7L2 TCL1A TENT5C TERT TET1 TET2 TFE3 TFEB TFG TGFBR2 TLX1 TLX3 TMEM127 TMPRSS2 TNFAIP3 TNFRSF14 TNFRSF17 TOP1 TP53 TP63 TPM3 TPM4 TPR TRAF7 TRIM24 TRIM27 TRIM33 TRIP11 TRRAP TSC1 TSC2 TSHR U2AF1 UBR5 USP6 USP8 VHL WAS WIF1 WRN WT1 WWTR1 XPA XPC XPO1 YWHAE ZBTB16 ZFHX3 ZMYM2 ZNF331 ZNF384 ZNF521 ZRSR2

Column: 41467_2021_26213_MOESM7_ESM.xlsx-SCC-Unnamed_0
Caption: most common higher-level classes of cancer are adenocarcinomas and squamous cell carcinomas (SCC) (Fig. **4**)  Supplementary Data 4
Genes (564): ABI1 ABL1 ABL2 ACKR3 ACSL3 ACVR1 ACVR2A AFDN AFF1 AFF3 AFF4 AKT1 AKT2 ALK AMER1 APC APOBEC3B AR ARHGAP26 ARHGEF12 ARID1A ARID1B ARID2 ARNT ASPSCR1 ASXL1 ATF1 ATIC ATM ATP1A1 ATP2B3 ATR ATRX AXIN1 AXIN2 B2M BAP1 BARD1 BAX BCL10 BCL11A BCL11B BCL2 BCL3 BCL6 BCL7A BCL9 BCL9L BCOR BCORL1 BCR BIRC3 BLM BMPR1A BRAF BRCA1 BRCA2 BRD3 BRD4 BRIP1 BTG1 BTK BUB1B CACNA1D CALR CAMTA1 CANT1 CARD11 CARS1 CASP8 CBFA2T3 CBFB CBL CBLB CBLC CCDC6 CCNB1IP1 CCND1 CCND2 CCND3 CCNE1 CD274 CD74 CD79A CD79B CDC73 CDH1 CDH11 CDK12 CDK4 CDK6 CDKN1B CDKN2A CDKN2C CDX2 CEBPA CEP43 CHD4 CHEK2 CIC CIITA CLIP1 CLTC CLTCL1 CNBP CNOT3 CNTRL COL1A1 COL2A1 CREB1 CREB3L1 CREB3L2 CREBBP CRLF2 CRTC1 CRTC3 CSF3R CTCF CTNNB1 CUX1 CXCR4 CYLD DAXX DCTN1 DDB2 DDIT3 DDR2 DDX10 DDX3X DDX5 DDX6 DEK DICER1 DNAJB1 DNM2 DNMT3A DROSHA EBF1 EGFR EIF3E EIF4A2 ELF4 ELK4 ELL EML4 EP300 EPAS1 EPS15 ERBB2 ERBB3 ERBB4 ERC1 ERCC2 ERCC3 ERCC4 ERCC5 ERG ESR1 ETNK1 ETV1 ETV4 ETV5 ETV6 EWSR1 EXT1 EXT2 EZH2 EZR FANCA FANCC FANCD2 FANCE FANCF FANCG FAS FAT1 FAT4 FBXO11 FBXW7 FCGR2B FCRL4 FES FEV FGFR1 FGFR2 FGFR3 FGFR4 FH FHIT FIP1L1 FLCN FLI1 FLT3 FLT4 FOXA1 FOXL2 FOXO1 FOXO3 FOXO4 FOXP1 FSTL3 FUBP1 FUS GAS7 GATA1 GATA2 GATA3 GNA11 GNAQ GNAS GOLGA5 GOPC GPC3 GPHN GRIN2A H3-3A H3-3B H3C2 H4C9 HERPUD1 HEY1 HIF1A HIP1 HLA-A HLF HMGA2 HNF1A HNRNPA2B1 HOOK3 HOXA11 HOXA13 HOXA9 HOXC11 HOXC13 HOXD11 HOXD13 HRAS HSP90AA1 HSP90AB1 IDH1 IDH2 IKBKB IKZF1 IL2 IL21R IL6ST IL7R IRF4 IRS4 ITK JAK1 JAK2 JAK3 JUN KAT6A KAT6B KCNJ5 KDM5A KDM5C KDM6A KDR KDSR KEAP1 KIF5B KIT KLF4 KLF6 KLK2 KMT2A KMT2C KMT2D KNL1 KRAS KTN1 LASP1 LATS1 LATS2 LCK LEF1 LIFR LMNA LMO1 LMO2 LPP LRIG3 LRP1B LYL1 LZTR1 MAF MAFB MALT1 MAML2 MAP2K1 MAP2K2 MAP2K4 MAP3K1 MAP3K13 MAPK1 MAX MDM2 MDM4 MECOM MED12 MEN1 MET MITF MLF1 MLH1 MLLT1 MLLT10 MLLT11 MLLT3 MLLT6 MN1 MPL MRTFA MSH2 MSH6 MSI2 MSN MTOR MUC1 MUTYH MYB MYC MYCL MYCN MYD88 MYH11 MYH9 MYO5A MYOD1 NAB2 NBN NCOA1 NCOA2 NCOA4 NCOR1 NCOR2 NDRG1 NF1 NF2 NFATC2 NFE2L2 NFIB NFKB2 NFKBIE NIN NKX2-1 NONO NOTCH1 NOTCH2 NPM1 NR4A3 NRAS NRG1 NSD1 NSD2 NSD3 NT5C2 NTRK1 NTRK3 NUMA1 NUP214 NUP98 NUTM1 NUTM2D OLIG2 P2RY8 PAFAH1B2 PALB2 PATZ1 PAX3 PAX5 PAX7 PAX8 PBRM1 PBX1 PCM1 PDCD1LG2 PDE4DIP PDGFB PDGFRA PDGFRB PER1 PHF6 PHOX2B PICALM PIK3CA PIK3CB PIK3R1 PIM1 PLAG1 PLCG1 PML PMS2 POLD1 POLE POLQ POT1 POU2AF1 POU5F1 PPARG PPFIBP1 PPM1D PPP2R1A PPP6C PRCC PRDM1 PRDM16 PREX2 PRF1 PRKACA PRKAR1A PRRX1 PSIP1 PTCH1 PTEN PTK6 PTPN11 PTPN13 PTPRB PTPRC PTPRK PTPRT QKI RABEP1 RAC1 RAD21 RAD51B RAF1 RANBP2 RAP1GDS1 RARA RB1 RBM10 RBM15 RECQL4 REL RET RHOA RHOH RMI2 RNF213 RNF43 ROS1 RPL10 RPL22 RPL5 RPN1 RSPO2 RSPO3 RUNX1 RUNX1T1 SALL4 SBDS SDC4 SDHA SDHAF2 SDHB SDHC SDHD SET SETBP1 SETD2 SF3B1 SFPQ SFRP4 SH2B3 SH3GL1 SIX1 SLC34A2 SLC45A3 SMAD2 SMAD3 SMAD4 SMARCA4 SMARCB1 SMARCD1 SMARCE1 SMO SND1 SOCS1 SOX2 SPEN SPOP SRC SRSF2 SRSF3 SS18 SS18L1 SSX1 SSX4 STAG2 STAT3 STAT5B STAT6 STIL STK11 STRN SUFU SUZ12 SYK TAF15 TAL1 TAL2 TBL1XR1 TBX3 TCEA1 TCF12 TCF3 TCF7L2 TCL1A TENT5C TERT TET1 TET2 TFE3 TFEB TFG TGFBR2 TLX1 TLX3 TMEM127 TMPRSS2 TNFAIP3 TNFRSF14 TNFRSF17 TOP1 TP53 TP63 TPM3 TPM4 TPR TRAF7 TRIM24 TRIM27 TRIM33 TRIP11 TRRAP TSC1 TSC2 TSHR U2AF1 UBR5 USP6 USP8 VHL WAS WIF1 WRN WT1 WWTR1 XPA XPC XPO1 YWHAE ZBTB16 ZFHX3 ZMYM2 ZNF331 ZNF384 ZNF521 ZRSR2

Column: 41467_2021_26213_MOESM7_ESM.xlsx-MM-Unnamed_0
Caption: most common higher-level classes of cancer are adenocarcinomas and squamous cell carcinomas (SCC) (Fig. **4**)  Supplementary Data 4
Genes (565): ABI1 ABL1 ABL2 ACKR3 ACSL3 ACVR1 ACVR2A AFDN AFF1 AFF3 AFF4 AKT1 AKT2 ALK AMER1 APC APOBEC3B AR ARHGAP26 ARHGEF12 ARID1A ARID1B ARID2 ARNT ASPSCR1 ASXL1 ATF1 ATIC ATM ATP1A1 ATP2B3 ATR ATRX AXIN1 AXIN2 B2M BAP1 BARD1 BAX BCL10 BCL11A BCL11B BCL2 BCL3 BCL6 BCL7A BCL9 BCL9L BCOR BCORL1 BCR BIRC3 BLM BMPR1A BRAF BRCA1 BRCA2 BRD3 BRD4 BRIP1 BTG1 BTK BUB1B CACNA1D CALR CAMTA1 CANT1 CARD11 CARS1 CASP8 CBFA2T3 CBFB CBL CBLB CBLC CCDC6 CCNB1IP1 CCND1 CCND2 CCND3 CCNE1 CD274 CD74 CD79A CD79B CDC73 CDH1 CDH11 CDK12 CDK4 CDK6 CDKN1B CDKN2A CDKN2C CDX2 CEBPA CEP43 CHCHD7 CHD4 CHEK2 CIC CIITA CLIP1 CLTC CLTCL1 CNBP CNOT3 CNTRL COL1A1 COL2A1 CREB1 CREB3L1 CREB3L2 CREBBP CRLF2 CRTC1 CRTC3 CSF3R CTCF CTNNB1 CUX1 CXCR4 CYLD DAXX DCTN1 DDB2 DDIT3 DDR2 DDX10 DDX3X DDX5 DDX6 DEK DICER1 DNAJB1 DNM2 DNMT3A DROSHA EBF1 EGFR EIF3E EIF4A2 ELF4 ELK4 ELL EML4 EP300 EPAS1 EPS15 ERBB2 ERBB3 ERBB4 ERC1 ERCC2 ERCC3 ERCC4 ERCC5 ERG ESR1 ETNK1 ETV1 ETV4 ETV5 ETV6 EWSR1 EXT1 EXT2 EZH2 EZR FANCA FANCC FANCD2 FANCE FANCF FANCG FAS FAT1 FAT4 FBXO11 FBXW7 FCGR2B FCRL4 FES FGFR1 FGFR2 FGFR3 FGFR4 FH FHIT FIP1L1 FLCN FLI1 FLT3 FLT4 FOXA1 FOXL2 FOXO1 FOXO3 FOXO4 FOXP1 FSTL3 FUBP1 FUS GAS7 GATA1 GATA2 GATA3 GNA11 GNAQ GNAS GOLGA5 GOPC GPC3 GPHN GRIN2A H3-3B H3C2 H4C9 HERPUD1 HEY1 HIF1A HIP1 HLA-A HLF HMGA1 HMGA2 HNF1A HNRNPA2B1 HOOK3 HOXA11 HOXA13 HOXA9 HOXC11 HOXC13 HOXD11 HOXD13 HRAS HSP90AA1 HSP90AB1 IDH1 IDH2 IKBKB IKZF1 IL2 IL21R IL6ST IL7R IRF4 IRS4 ITK JAK1 JAK2 JAK3 JUN KAT6A KAT6B KCNJ5 KDM5A KDM5C KDM6A KDR KDSR KEAP1 KIF5B KIT KLF4 KLF6 KLK2 KMT2A KMT2C KMT2D KNL1 KRAS KTN1 LASP1 LATS1 LATS2 LCK LEF1 LIFR LMNA LMO1 LMO2 LPP LRIG3 LRP1B LYL1 LZTR1 MAF MAFB MALT1 MAML2 MAP2K1 MAP2K2 MAP2K4 MAP3K1 MAP3K13 MAPK1 MAX MDM2 MDM4 MECOM MED12 MEN1 MET MITF MLF1 MLH1 MLLT1 MLLT10 MLLT11 MLLT3 MLLT6 MN1 MPL MRTFA MSH2 MSH6 MSI2 MSN MTCP1 MTOR MUC1 MUTYH MYB MYC MYCL MYCN MYD88 MYH11 MYH9 MYO5A MYOD1 NAB2 NBN NCOA1 NCOA2 NCOA4 NCOR1 NCOR2 NDRG1 NF1 NF2 NFATC2 NFE2L2 NFIB NFKB2 NFKBIE NIN NKX2-1 NONO NOTCH1 NOTCH2 NPM1 NR4A3 NRAS NRG1 NSD1 NSD2 NSD3 NT5C2 NTRK1 NTRK3 NUMA1 NUP214 NUP98 NUTM1 NUTM2B NUTM2D P2RY8 PAFAH1B2 PALB2 PATZ1 PAX3 PAX5 PAX7 PAX8 PBRM1 PBX1 PCM1 PDCD1LG2 PDE4DIP PDGFB PDGFRA PDGFRB PER1 PHF6 PHOX2B PICALM PIK3CA PIK3CB PIK3R1 PIM1 PLAG1 PLCG1 PML PMS2 POLD1 POLE POLQ POT1 POU2AF1 POU5F1 PPARG PPFIBP1 PPM1D PPP2R1A PPP6C PRCC PRDM1 PRDM16 PREX2 PRF1 PRKACA PRKAR1A PRRX1 PSIP1 PTCH1 PTEN PTK6 PTPN11 PTPN13 PTPRB PTPRC PTPRK PTPRT QKI RABEP1 RAC1 RAD21 RAD51B RAF1 RANBP2 RAP1GDS1 RARA RB1 RBM10 RBM15 RECQL4 REL RET RHOA RHOH RMI2 RNF213 RNF43 ROS1 RPL10 RPL22 RPL5 RPN1 RSPO2 RSPO3 RUNX1 RUNX1T1 SALL4 SBDS SDC4 SDHA SDHAF2 SDHB SDHC SDHD SET SETBP1 SETD2 SF3B1 SFPQ SFRP4 SH2B3 SH3GL1 SIX1 SLC34A2 SLC45A3 SMAD2 SMAD3 SMAD4 SMARCA4 SMARCB1 SMARCD1 SMARCE1 SMO SND1 SOCS1 SOX2 SPEN SPOP SRC SRSF2 SRSF3 SS18 SS18L1 SSX1 SSX4 STAG2 STAT3 STAT5B STAT6 STIL STK11 STRN SUFU SUZ12 SYK TAF15 TAL1 TAL2 TBL1XR1 TBX3 TCEA1 TCF12 TCF3 TCF7L2 TCL1A TENT5C TERT TET1 TET2 TFE3 TFEB TFG TGFBR2 TLX1 TLX3 TMEM127 TMPRSS2 TNFAIP3 TNFRSF14 TNFRSF17 TOP1 TP53 TP63 TPM3 TPM4 TPR TRAF7 TRIM24 TRIM27 TRIM33 TRIP11 TRRAP TSC1 TSC2 TSHR U2AF1 UBR5 USP6 USP8 VHL WAS WIF1 WRN WT1 WWTR1 XPA XPC XPO1 YWHAE ZBTB16 ZFHX3 ZMYM2 ZNF331 ZNF384 ZNF521 ZRSR2

Column: 41467_2021_26213_MOESM7_ESM.xlsx-TCC-Unnamed_0
Caption: most common higher-level classes of cancer are adenocarcinomas and squamous cell carcinomas (SCC) (Fig. **4**)  Supplementary Data 4
Genes (556): ABI1 ABL1 ABL2 ACKR3 ACSL3 ACVR1 ACVR2A AFDN AFF1 AFF3 AFF4 AKT1 AKT2 ALK AMER1 APC APOBEC3B AR ARHGAP26 ARHGEF12 ARID1A ARID1B ARID2 ARNT ASPSCR1 ASXL1 ATF1 ATIC ATM ATP1A1 ATP2B3 ATR ATRX AXIN1 AXIN2 B2M BAP1 BARD1 BAX BCL10 BCL11A BCL11B BCL2 BCL3 BCL6 BCL7A BCL9 BCL9L BCOR BCORL1 BCR BIRC3 BLM BMPR1A BRAF BRCA1 BRCA2 BRD3 BRD4 BRIP1 BTG1 BTK BUB1B CACNA1D CALR CAMTA1 CANT1 CARD11 CARS1 CASP8 CBFA2T3 CBFB CBL CBLB CBLC CCDC6 CCND1 CCND2 CCND3 CCNE1 CD274 CD74 CD79A CD79B CDC73 CDH1 CDH11 CDK12 CDK4 CDK6 CDKN1B CDKN2A CDKN2C CEBPA CEP43 CHCHD7 CHD4 CHEK2 CIC CIITA CLIP1 CLTC CLTCL1 CNBP CNOT3 CNTRL COL1A1 COL2A1 CREB3L2 CREBBP CRLF2 CRTC1 CRTC3 CSF3R CTCF CTNNB1 CUX1 CXCR4 CYLD DAXX DCTN1 DDB2 DDIT3 DDR2 DDX10 DDX3X DDX5 DDX6 DEK DICER1 DNAJB1 DNM2 DNMT3A DROSHA EBF1 EGFR EIF3E EIF4A2 ELF4 ELK4 ELL EML4 EP300 EPAS1 EPS15 ERBB2 ERBB3 ERBB4 ERC1 ERCC2 ERCC3 ERCC4 ERCC5 ERG ESR1 ETNK1 ETV1 ETV4 ETV5 ETV6 EWSR1 EXT1 EXT2 EZH2 EZR FANCA FANCC FANCD2 FANCE FANCF FANCG FAS FAT1 FAT4 FBXO11 FBXW7 FCGR2B FCRL4 FES FEV FGFR1 FGFR2 FGFR3 FGFR4 FH FHIT FIP1L1 FLCN FLI1 FLT3 FLT4 FOXA1 FOXL2 FOXO1 FOXO3 FOXO4 FOXP1 FSTL3 FUBP1 FUS GAS7 GATA1 GATA2 GATA3 GNA11 GNAQ GNAS GOLGA5 GOPC GPC3 GPHN GRIN2A H3-3A H3-3B H3C2 H4C9 HERPUD1 HEY1 HIF1A HIP1 HLA-A HLF HMGA1 HMGA2 HNF1A HNRNPA2B1 HOOK3 HOXA11 HOXA13 HOXA9 HOXC11 HOXC13 HOXD11 HOXD13 HRAS HSP90AA1 HSP90AB1 IDH1 IDH2 IKBKB IKZF1 IL2 IL21R IL6ST IL7R IRF4 IRS4 ITK JAK1 JAK2 JAK3 JUN KAT6A KAT6B KCNJ5 KDM5A KDM5C KDM6A KDR KDSR KEAP1 KIF5B KIT KLF4 KLF6 KLK2 KMT2A KMT2C KMT2D KNL1 KRAS KTN1 LASP1 LATS1 LATS2 LCK LEF1 LIFR LMNA LMO2 LPP LRIG3 LRP1B LYL1 LZTR1 MAF MAFB MALT1 MAML2 MAP2K1 MAP2K2 MAP2K4 MAP3K1 MAP3K13 MAPK1 MAX MDM2 MDM4 MECOM MED12 MEN1 MET MITF MLF1 MLH1 MLLT1 MLLT10 MLLT11 MLLT3 MLLT6 MN1 MPL MRTFA MSH2 MSH6 MSI2 MSN MTOR MUC1 MUTYH MYB MYC MYCL MYCN MYD88 MYH11 MYH9 MYO5A MYOD1 NAB2 NBN NCOA1 NCOA2 NCOA4 NCOR1 NCOR2 NDRG1 NF1 NF2 NFATC2 NFE2L2 NFIB NFKB2 NFKBIE NIN NKX2-1 NONO NOTCH1 NOTCH2 NPM1 NR4A3 NRAS NRG1 NSD1 NSD2 NSD3 NT5C2 NTRK1 NTRK3 NUMA1 NUP214 NUP98 NUTM1 OLIG2 P2RY8 PAFAH1B2 PALB2 PATZ1 PAX3 PAX5 PAX7 PAX8 PBRM1 PBX1 PCM1 PDCD1LG2 PDE4DIP PDGFB PDGFRA PDGFRB PER1 PHF6 PHOX2B PICALM PIK3CA PIK3CB PIK3R1 PIM1 PLAG1 PLCG1 PML PMS2 POLD1 POLE POLQ POT1 POU2AF1 POU5F1 PPARG PPFIBP1 PPM1D PPP2R1A PPP6C PRCC PRDM1 PRDM16 PREX2 PRF1 PRKACA PRKAR1A PRRX1 PSIP1 PTCH1 PTEN PTK6 PTPN11 PTPN13 PTPRB PTPRC PTPRK PTPRT QKI RABEP1 RAC1 RAD21 RAD51B RAF1 RANBP2 RAP1GDS1 RARA RB1 RBM10 RBM15 RECQL4 REL RET RHOA RHOH RMI2 RNF213 RNF43 ROS1 RPL10 RPL22 RPL5 RPN1 RSPO2 RUNX1 RUNX1T1 SALL4 SBDS SDC4 SDHA SDHAF2 SDHB SDHC SDHD SET SETBP1 SETD2 SF3B1 SFPQ SFRP4 SH2B3 SH3GL1 SIX1 SLC34A2 SLC45A3 SMAD2 SMAD3 SMAD4 SMARCA4 SMARCB1 SMARCD1 SMARCE1 SMO SND1 SOCS1 SOX2 SPEN SPOP SRC SRSF2 SRSF3 SS18 SS18L1 SSX1 STAG2 STAT3 STAT5B STAT6 STIL STK11 STRN SUFU SUZ12 SYK TAF15 TAL2 TBL1XR1 TBX3 TCF12 TCF3 TCF7L2 TCL1A TENT5C TERT TET1 TET2 TFE3 TFEB TFG TGFBR2 TLX1 TLX3 TMEM127 TMPRSS2 TNFAIP3 TNFRSF14 TNFRSF17 TOP1 TP53 TP63 TPM3 TPM4 TPR TRAF7 TRIM24 TRIM27 TRIM33 TRIP11 TRRAP TSC1 TSC2 TSHR U2AF1 UBR5 USP6 USP8 VHL WAS WIF1 WRN WT1 WWTR1 XPA XPC XPO1 YWHAE ZBTB16 ZFHX3 ZMYM2 ZNF331 ZNF384 ZNF521 ZRSR2
